Paper: PMC8226033 (part 2 of 5)
Gene lists read by software from the paper's tables and supplementary files (Rummagene). Names were converted to human gene symbols, whatever the organism studied; row order is not kept.

Column: Table_9.XLSX-ASD-related_risk-Supplementary_Table_9_ASD-related_risk_and_cell-type-specific_gene_sets_used_for_GSEA_of_Shank2-mutant_transcript_groups_W3-HT_W3-HM_W12-HT_and_W12-HM
Caption: gene sets were used (specific gene names in these gene sets are listed in **Supplementary Table 9**)  ASD-related/risk and cell-type-specific gene sets used for GSEA of Shank2-mutant transcript groups (W3-HT, W3-HM, W12-HT, and W12-HM)  Click here for additional data file
Genes (81): HSPB1, ABCA1, CACHD1, JUN, DPYSL3, CPNE3, TIMP1, BAG3, SFMBT2, TGM2, PALLD, HSPA1A, P4HA1, PLXDC2, DFFA, IGFBP5, RPS15A, FBLN2, TNPO1, RPN2, GBP2, MCL1, ANXA2, ADM, MSN, RALGDS, DNAJB1, SLC16A3, RPS2, NFKBIZ, METRN, KCNN3, CLIC1, SOX4, SLC9A9, BTG3, VAMP8, RHPN2, CARHSP1, INPPL1, CXCL16, GYPC, PTTG1IP, EMP1, RHBDF2, IGFBP7, DTNA, VHL, ZFP36L1, PLOD1, BST2, YBX1, PTPRZ1, CCDC50, CFLAR, CD14, MKNK2, BTG1, PDK4, SLC2A5, IER3, NQO1, GADD45G, COMMD2, TAGLN2, LYN, RGS2, ARRDC4, SAR1B, ADGRG1, EYA2, S100A10, DYNLT1, BCAN, SDF2L1, CDKN1A, SERTAD1, CEBPD, TNFRSF1A, KLF15, NDRG2

Column: Table_9.XLSX-ASD-related_risk-Unnamed_1
Genes (346): S1PR1, NPC2, LEPROT, FAM107A, SASH1, CDH5, ROM1, RHBDF2, EMP3, ITPKB, DCAF12, ASAP3, TMBIM1, FXYD5, NTRK2, AQP4, IGF2BP2, TMEM216, SAT1, CD68, FYN, GNAI2, RPS15A, CIB1, ITGB5, LRP4, LY96, ADGRG1, ANXA5, TMT1A, PDK4, BNIP2, MVP, BBOX1, MYL12A, CDK2AP2, RNF114, ZC3HAV1, BST2, B2M, LRP10, LYN, AXL, PTPN12, WASF2, MAPRE1, HMG20B, RPN2, CAT, CARHSP1, FSTL1, EDNRB, CHST3, KANK1, PTBP1, PRDX6, NQO1, IFI35, TGFBR2, CTSH, FBXO8, IL18BP, YES1, AGT, ANXA2, NFE2L2, CSRP2, PPP1R14B, DECR1, SERPINA3, APPL2, CHPT1, NHERF1, GBP2, TRIM47, ITGA6, WLS, RAB3IL1, USP3, IFITM2, PSMB8, GJA1, HSDL2, SNRPG, ARHGEF6, PRCP, EPAS1, CYB5B, TNFRSF1A, CXCL16, RAP1B, ALDH1L1, SCRG1, ABCA1, ANTXR1, CDK4, LAMB2, TDP1, STOX1, UBE2L6, SHMT2, PLTP, TMX1, ALDH4A1, SLC15A3, ELF1, NEK6, RPS2, CTDSP2, IRF9, ACAA2, TYMP, AHNAK, RPS19, CDKN1A, CNN3, RUFY3, GNAI3, GNA12, RHOBTB3, NFKBIZ, GPR137B, FGFRL1, TAF10, S100A16, CACHD1, SP110, RPL18, CD14, RPS6, CEBPB, PODXL, PLCD1, PPFIA1, SELENON, FTL, HSPB1, LGALS3, ITGB1, CPNE3, TBL1X, MCL1, KLF15, C1QTNF1, TLN1, NES, TEAD2, PIEZO1, PHF11, GFAP, NECAP2, RAB29, GNG5, TIPARP, ANGPTL4, CCNK, ZIC2, RAB5C, SEC11A, EFNA1, VAMP5, ASCC2, TGFBR3, RIN2, NFIA, LAP3, CMTM3, EXOG, BGN, ECI2, ICAM2, LPP, TSPO, IFITM1, S100A10, TTC38, SAP30L, TRIOBP, CD81, DBI, UBXN2A, RFXANK, IDH1, RPLP1, MGST1, C1orf162, TM4SF1, SLC39A1, TMEM51, SEC61A1, GLIS3, TIMP1, MSN, YAP1, HEBP2, RDH10, YBX1, SLC7A2, ALDH9A1, DHRS3, SRGN, CCNG1, ACSL5, STAT3, SERF2, ZFP36, ATP6V0E1, COMT, SBF2, TP53BP2, STK3, PTTG1IP, GPT2, EMP1, SCARA3, COL4A1, PLSCR4, SERP1, TAGLN2, SDF2L1, IL17RB, RPS27, CEBPD, RAB34, AK4, JAM2, CYBRD1, EMX2, CNIH4, HADHB, SORBS3, XAF1, MOB3C, SOX2, HLA-A, PSME1, RHOC, CLDN5, PLOD2, CDC42EP4, MAPKAPK3, PITPNC1, RHPN2, IL10RB, MERTK, GSTP1, LRIG1, SOX9, BTG1, VIM, PLIN2, SLC44A2, PARP4, VANGL2, OAF, MYH9, DDAH2, LRRC32, DSE, NIBAN2, CALR, NFKB1, GNS, SERPINB6, ZFHX3, IGFBP7, PALLD, EHD4, SNAP23, TPP1, AK2, SAR1B, ADAMTS1, FERMT2, ANO6, TMEM179B, DDIT4, GATAD2A, RPL14, FAM111A, GNA13, HDAC1, TAP1, PARP14, NINJ1, MT1X, XPR1, ITGAV, LIX1, CPT2, EPHX1, MSI2, DTNA, CLIC1, CAV1, DYNLT1, ADORA2B, CFLAR, HEY2, CCDC50, PSAT1, APOE, PNP, SEMA4B, ATP1B2, SLC16A3, ENTREP1, FCGRT, RRAS, TRAF3IP2, PIR, TSEN34, TGM2, HSCB, BAG3, CD151, FGF2, ACTL6A, SIPA1, NRAS, SOD2, AKR1C3, SLC3A2, TRIP6, ACOX1, RAB31, SUCLG2, NXT1, SERPING1, TUBB2B, HLA-E, SHC1, PON2, FAM89A, CHSY1, ZNF423, BCCIP, PRDX1, IFITM3, TMEM150A, STOM, ADD3, VAMP8, SLC39A12, HIBADH, ZFP36L1

Column: Table_9.XLSX-ASD-related_risk-Unnamed_2
Genes (120): CADPS, JADE1, ARMCX5, ENTPD3, ENO2, FAM81A, PCSK1, STAT4, NCALD, GPRASP2, ATP1B1, STAMBPL1, ADPRHL1, POPDC3, INA, ABCB9, ACTR1B, NMNAT2, TESC, GAD1, TNNT2, ME3, ABCG4, SERTAD4, ABLIM2, ACTL6B, PTK2B, ATRNL1, MPP1, PTPRT, OGDHL, TARBP1, SLC25A27, GABRG2, ANKRD29, CIRBP, PRKCE, SCN1B, NGEF, PELI3, ZNF25, NEUROD6, SCAMP5, CPLX2, PNKD, AHI1, NAP1L5, STXBP1, RAB37, TOX, NAPB, CADPS2, ATP6V1C1, ETS2, CCDC25, ZNF365, COX7A1, PREPL, BAIAP2L2, VAMP1, SH3GL2, DIRAS1, SYT13, PAK1, FNDC4, ESRRG, NEFH, UCHL5, HYLS1, KIF17, FGF9, GABRD, SLC25A12, HAPLN4, IDH3B, ARMC8, CAMK1G, CHRM1, STEAP2, ADCYAP1, TSPYL2, CABP1, ELAVL4, KCNS1, SCN4B, ATP1A1, KYAT3, EPHB6, GLS2, SLC6A17, PIAS2, SLC29A1, ICA1, CACNA2D3, STAC2, ATP2B2, LGI3, NME5, PFKP, EXTL2, NSF, ATP6V1A, PVALB, GAD2, GPX3, F12, CBLN2, PNMA3, HARS1, CPLX1, CHGA, OXR1, TUBGCP5, ASB13, GFRA2, SHD, VGF, UQCRC1, SVOP, RGS7

Column: Table_9.XLSX-ASD-related_risk-Unnamed_3
Genes (393): PWWP2B, RGS7, CYP4X1, IGFBP6, GAL3ST3, ATG16L1, PPP2R5D, SV2B, AP2A1, NUDCD3, NCALD, PGBD5, CPLX1, SLITRK3, INPP5J, PPME1, STEAP2, ELOVL4, RCAN2, LDB2, SCG5, FLRT3, MADD, MAP3K9, SLC6A15, SLITRK4, NEURL4, UBE2O, ANKRD34A, CADPS, CDK5, SYP, NFYC, TWF2, HAPLN4, ZNF25, STAT4, DHPS, MTMR7, KIFAP3, NDRG4, TMEM169, CD99L2, ASNS, CABLES2, NEFH, NKRF, LRRC20, STAMBPL1, ELAPOR1, OXR1, TBC1D25, AARS1, PLCL2, AARSD1, APBA2, DNM1, GGA3, RNF26, DIRAS1, NPTN, PRRT3, ERLEC1, IPCEF1, TPRG1L, MEN1, TMEM130, ESRRG, IFT122, GFRA2, CORO2A, CAMSAP3, DLGAP2, PREP, CS, PCSK1, FRMPD4, RHBDD2, PEX14, PPL, KLC1, CCKBR, ATP2B3, STX3, CDH18, SEMA3A, PRKAG2, RAB6B, IQSEC1, ATL1, VAMP1, MAP2K5, ABLIM2, SLC12A5, MYCBP2, TOX2, ENTPD6, PLPP7, SLC22A17, BBS7, STX1A, DOC2A, PTPN3, PHKG2, TESC, RELL2, MCM4, TRIM3, CACNB1, CAMK1D, SLC38A1, PFKP, CALY, PSMD2, UNC13A, SSBP3, SPRYD3, CAMK2B, DEPDC5, GPI, CUL3, SLC39A10, CPNE5, PRPF19, ABCF3, ICA1, C11orf87, STAC2, EPM2AIP1, GPS2, RPRML, FAM81A, EPHB6, ACTR1B, MAPK13, NMNAT2, MAGEE1, INA, OSBPL3, ZNF385B, USP5, NPM2, AHI1, RNF123, VPS33B, NGEF, KLHDC3, CELSR2, PAK3, PISD, MAPK1, RAB15, DCTN1, ANKRD29, CKMT1B, VAMP2, ETNK2, STRBP, BTRC, CDK5R2, GDAP1L1, CAMKV, LRRC49, GABRG2, LNX1, GRM8, ADARB1, DNAI7, PRDM2, EEF1A2, GPR162, ELAVL4, YARS1, LZTFL1, TERF2, IDH3G, AP2S1, PPP1R7, C6orf136, CAMK2G, ATP13A2, MYPOP, TMEM59L, RAI1, AP3B2, RBFOX1, POPDC3, DCAF4, HK1, GALNT9, DPP6, ATP6V1B2, CABP1, THOC5, SCN1B, ZBTB24, ASB13, FGF9, MCF2, IDH3A, NPTX1, FAM174B, NECAB3, GLCE, ST3GAL6, LMO7, KIF17, JADE1, F12, CACNA2D3, OBI1, FIBP, PKNOX2, MAP1S, ACOT7, LPCAT4, SLC39A3, SH3GL2, DHDDS, MRPS2, CAMK1G, RAB11FIP5, CHRM1, LCMT1, CLIP3, CDR2, MICAL2, GLS2, SLC25A12, ADCY1, C12orf43, PELI3, CAPRIN2, CAND2, RAB9B, GABRD, FBXL15, CNTNAP1, CYB561, AFTPH, SV2A, SLC17A7, SUGP1, CLSTN1, SEMA4F, SERTAD4, CHGA, RAB40C, SLC29A1, AP2M1, MPHOSPH8, CCDC184, LGALS8, ORC5, MLIP, PTH2R, ALS2, CACNG2, HMG20A, CACNA2D2, LRFN5, OTUB1, ITPR1, KRT222, SLITRK5, PPP1R3F, KLC2, OGDHL, ABTB1, CHSY3, UBL4A, BCL7B, CDH12, ABCB9, DLG3, SULT4A1, TRO, LRRN4CL, ANXA6, RRP12, BAIAP2, ABCA5, SLC9A6, SHROOM2, REEP1, SNCB, FHL2, KCNS2, C2CD2L, RTN2, CLCN6, ATP1A1, NAPB, NSF, ARHGEF11, HSPA12A, ATP6V1E1, CEND1, SAE1, CNTNAP2, PAM, ZNF365, ME3, ABCG4, PAK1, MAPK8IP2, AP2A2, APBB3, PTPRT, RALGPS1, DNAJC27, EPB41L1, INTS5, TSPYL2, TUBG1, PNKD, STXBP1, ABHD14A, RNMT, TAGLN3, THY1, PI4KA, PDS5B, VSNL1, ACTL6B, SCAMP5, STAU2, RNF41, SCN4B, ATP2B2, SLC16A14, FARSA, TRAPPC9, BSCL2, WDR54, NDEL1, SNAP47, SRA1, SRPRA, SYNGR1, PTPRN, OSBPL10, ATPAF1, ADPRHL1, SYNDIG1, PRKCE, SNAP91, CAP2, MPP1, MARK1, FBXW7, CERS6, SLC6A17, KIAA0232, B4GALT6, LRFN2, ACHE, VDAC3, CADPS2, SLC33A2, DPP10, DLK2, PANK4, ATP6V0A1, SSX2IP, INPP4B, HERC1, ENO2, HPS6, RAB37, NOS2, SRGAP3, MKX, RUNDC1, GOT2, DDX24, GLS, FBXO33, FIG4, USP11, NDFIP1, GRSF1, TMEM268, NCKIPSD, KIAA0513, KCNIP4, KALRN, CDH22, SMAP2, PIN1, ABCF2, CPNE4, NUAK1

Column: Table_9.XLSX-ASD-related_risk-Unnamed_4
Genes (913): GNAS, BDNF, RFX3, RERE, MECP2, ASPM, GABRA3, CUX2, FOXG1, MARK1, CACNA1B, KMT5B, OFD1, DIP2C, RAB39B, NAV2, SSRP1, GRID1, HDAC6, UBE3A, RAI1, ITGA4, GGNBP2, PDE4A, DENR, DNAH3, MSANTD2, ADORA2A, CADM1, KCNJ12, PPM1D, SLC38A10, MCPH1, TRPC6, CACNA2D3, BRD4, DCUN1D1, NLGN1, GIGYF2, DAB1, GPD2, TBL1XR1, HDC, ATRX, CELF6, PVALB, SETD2, LRP2BP, NLGN3, CAMTA1, ATXN7, UBN2, EIF3G, IL16, RBM27, NR3C2, RORA, PACS2, DEPDC5, CECR2, SLC22A15, HMGN1, NCOR1, TAF1, ARID1B, BIRC6, PCDHA13, PCDHA3, MCM6, ABAT, EPS8, SLC1A2, PSMD10, CACNA1D, ARHGEF10, VASH1, CRHR2, KCNB1, DUSP22, PCDHA2, AFF2, TPO, SDC2, NFIA, MCC, STXBP1, CAMSAP2, DNER, SYN2, FOXP2, POGZ, LAT, F13A1, GLRA2, TNN, PHIP, NLGN2, WDFY3, SHANK1, P4HA2, PATJ, GRIK2, GPC6, DOCK4, FBXO40, IL1RAPL2, CREBBP, MAL, LEO1, MYT1L, NOS1AP, HCFC1, HOMER1, RELN, SNAP25, VPS13B, CASK, HTR2A, DLGAP2, SGSH, ATG7, SIN3A, NRXN2, CHD5, BTAF1, DMXL2, ILF2, DPYD, GTF2I, ELP4, MYO9B, CACNA1I, PCDHA1, NIPA1, GPHN, ACY1, PRICKLE1, SLC6A1, RNF38, RPS6KA3, SPAST, GNB1L, PREX1, SH3KBP1, DYNC1H1, PLN, EN2, LRPPRC, ALG6, GRM5, SLC6A8, GRIK5, AGMO, AGAP1, SAE1, KDM6B, MED12, PCDHAC1, PCDH11X, KCND2, ATP2B2, OPRM1, QRICH1, HDLBP, DLX6, EML1, UPB1, APH1A, PTBP2, TBR1, TOMM20, ZNF385B, CSNK1E, PAX5, PECR, PHF8, DDC, PRKD1, APBA2, TGM3, RBM8A, SCFD2, CD276, TECTA, CHD2, SYT17, ROBO1, CNTNAP4, RAC1, SNRPN, POU3F2, FABP5, CAMK4, PCDH19, ZNF407, SYNJ1, ACTN4, EEF1A2, PPP2R1B, ANK3, FBN1, ZNF292, SMC1A, TCF20, CIB2, PLXNB1, CD44, SHANK2, P2RX5, BST1, POLA2, OTUD7A, ARHGEF9, ANXA1, VIP, MET, CHD7, TTN, CAPRIN1, CNTN6, SDK1, SETD5, GSN, SEZ6L2, KLF16, SLC25A12, GRM4, PCCB, CARD11, TPH2, PLPPR4, CMIP, XPO1, CD38, SCN5A, HNRNPH2, ARHGAP15, ERMN, ASXL3, PINX1, RAPGEF4, PRICKLE2, HERC2, CHMP1A, PTK7, EP300, RASSF5, STXBP5, AR, SCP2, STK39, CELF4, UBE2H, SCN1A, AMT, EBF3, SLC30A3, DAPK1, FAT1, CNKSR2, CLSTN3, RAB11FIP5, TET2, CAPN12, CACNA1E, GUCY1A2, SLC33A1, AGAP2, UPF2, RIMS1, RANBP17, PSD3, ZNF804A, AMBRA1, MEGF11, OGT, MYH4, RIMS3, TBC1D23, STX1A, GRIA1, RAB2A, RPL10, ADCY5, APBB1, TRIM33, PXDN, EFR3A, DDX11, NAA15, PDE4B, LIN7B, BCL2, SLC1A1, AHI1, ADORA3, FOXP1, PTGS2, ANKRD11, NTRK2, NTRK3, UNC79, HNRNPU, DOCK1, AVPR1A, MACROD2, HYDIN, GPR139, SLC45A1, INPP1, MSR1, CHD1, COL28A1, CTCF, PPP1R3F, EIF4EBP2, LRRC1, WDR26, KCNJ10, SND1, WWOX, BRAF, REEP3, C4B, EXOC6B, DPP4, RB1CC1, NCKAP1, DNM1L, ZBTB20, SLITRK5, MYO5A, RASD1, LAMC3, FGD1, YWHAE, EXOC6, PDE1C, AGBL4, PTGER3, SNX19, APC, ABCA13, DIP2A, ANK2, TSN, CACNA1H, TSPAN7, DCTN5, ERBIN, MAP2, TSPAN17, PAX6, TRAPPC6B, ARHGAP24, GAP43, BIN1, YY1, KLC2, ATRNL1, CYFIP1, MAOB, CDH10, MDGA2, NR2F1, SLC16A7, PHB1, EXOC5, PRKCB, PRODH, MBOAT7, CNR2, NOS1, TCF4, DHX30, AHDC1, OPHN1, DUSP15, DGKK, PCDHGA11, VLDLR, CDKL5, C15orf62, CNTN3, SYT3, ST7, GABBR2, KCNMA1, CTTNBP2, SUCLG2, KHDRBS3, ODAD4, DYRK1A, GAD1, TRPM1, DLG4, IMMP2L, PIK3CG, DOCK8, MED13L, PTPRC, GIGYF1, MYO1A, DLGAP3, CHD8, ZSWIM6, YTHDC2, SYNGAP1, MAPK3, RPP25, WAC, STAG1, SRCAP, TNRC6B, LMX1B, LRFN5, HTR3A, HSD11B1, KRR1, NF1, CACNB2, ZBTB16, HTR1B, USP15, DOCK10, DISC1, ESR1, PTCHD1, DMPK, EMSY, HIVEP3, KATNAL2, TBC1D7, DOLK, SASH1, SLC16A3, BCL11A, GAN, ADCY3, GRIN2B, SLC7A5, ADRB2, IRF2BPL, EHMT1, MAGEL2, CADPS2, PTPRT, CDKN1B, ITPR1, CACNA1F, UBR7, MAGED1, CUL3, NTNG1, CCDC91, MAPK12, GSK3B, ZWILCH, THRA, GRID2, KCNT1, ERG, KANK1, MYO16, CNTN5, SLC29A4, RNPS1, USP45, SMARCC2, SLC27A4, RHEB, KMT2E, ST8SIA2, GALNT14, RIT2, KDM5B, CDH11, DNAH17, NRCAM, TAF6, TDO2, SLC7A7, BBS4, CSNK1D, LPL, NEFL, LAMA1, ADA, NIPBL, CNTNAP3, CTNNA3, AGO1, CHKB, ATP10A, TERF2, SNX14, CCDC88C, FABP3, DAGLA, SRRM4, ICA1, MYO5C, UBE3B, MBD5, PHF2, ELAVL3, SGSM3, IQSEC2, KMT2A, ROBO2, SBF1, PSMD12, SLC25A27, BCKDK, CNTNAP2, HCN1, XPC, UTRN, MOCOS, SCN8A, CHRNA7, SYN1, DCX, PACS1, KIF13B, TSHZ3, KRT26, GRIK3, DIAPH3, MED13, NDUFA5, KIF5C, MYO1E, MAPK1, SMG6, AGTR2, CYP27A1, CIBAR2, CC2D1A, TH, GRPR, PLXNA3, HTR7, EXOC3, SLC25A14, INTS6, EIF4E, ABCA7, POMT1, FHIT, KAT2B, FAN1, SEMA5A, DVL3, DPP10, PRR12, FABP7, DIXDC1, PLCB1, PRPF39, ARHGAP33, NCKAP5L, PCDH9, TMEM231, GRIP1, PCDH8, POMGNT1, BAZ2B, SLC30A5, SETBP1, GPR85, BAIAP2, CHRM3, PCDHA4, SYAP1, OXTR, HECW2, SLC25A39, MAOA, ARNT2, PER1, MBD6, ITGB3, MIB1, DLX1, SMAD4, NRP2, NR1D1, GABRA5, PER2, CDH8, LAMB1, SLC35B1, CD99L2, SETDB1, TBL1X, ETFB, NELL1, BRINP1, MSN, ZSWIM5, SLIT3, CBLN1, CSMD1, PCDHA10, CADM2, NR4A2, WNK3, PDZD4, ADSL, NXPH1, PPP1R1B, DNAH10, OCRL, RBFOX1, KIF21B, HDAC4, SLC24A2, EPHB2, LRBA, FMR1, STAT1, WNT2, GPX1, PHRF1, FER, NPAS2, GPC4, SMARCA2, KAT6A, ZMYND11, GDA, ATP1A3, GADD45B, NOS2, PTPN11, TBC1D31, DRD2, EPHB6, DPYSL2, KCNQ3, CUL7, LRRC7, SLC12A5, DLG1, KDM4B, PTEN, KCNJ2, CEP290, SCN2A, CACNA1A, GRID2IP, RGS7, PCDH10, CNTNAP5, PCDHA9, SLC25A24, DRD1, MTHFR, TRIO, HLA-G, PCDHA6, UBL7, CTNND2, PCDHA7, NIPA2, DNAJC19, PRKDC, LZTS2, WNT1, ESRRB, SLC4A10, CNOT3, THBS1, UNC13A, FGFBP3, PAFAH1B1, TBX1, MEGF10, DSCAM, DST, KHDRBS2, PHF3, PCDH15, NTRK1, AKAP9, EXT1, PEX7, DNMT3A, GABRB3, KDM6A, USP7, UBR5, EP400, HS3ST5, TNIP2, GOLM2, DLX2, SETD1B, SRSF11, FRMPD4, GABRB1, SLC9A6, EGR2, EPPK1, NRXN1, UBA6, SHANK3, MBD4, PIK3R2, NUAK1, GATM, AP1S2, SOX5, DDX3X, ZC3H4, CLASP1, DEAF1, GABRA1, PPP2R5D, P2RX4, MEF2C, HDAC3, NRXN3, ARHGAP5, SATB2, FRK, MFRP, PRUNE2, TUBGCP5, ZNF8, GRM7, SPARCL1, IL1RAPL1, MTF1, XIRP1, DPYSL3, CAMK2B, FOLH1, TCF7L2, GRIN1, LRFN2, HLA-A, UPF3B, DLGAP1, KIRREL3, EPC2, ASS1, CX3CR1, ITGB7, ZNF827, CUX1, JARID2, MNT, NR1H2, SETDB2, SIK1, CEP135, CDC42BPB, MTR, ARHGAP32, CDK13, PARD3B, ALOX5AP, JMJD1C, GAS2, DMD, POT1, ADAMTS18, NAALADL2, EPHA6, GRIN2A, KATNAL1, KMT2C, SCN9A, CTNNB1, C12orf57, SRGAP3, KIT, DPP6, CCT4, ERBB4, TRIP12, SYNE1, SMARCA4, TAOK2, TOP3B, NCKAP5, TANC2, APP, PPFIA1, ZNF462, GLIS1, MCM4, ADARB1, SMC3, PTPRB, ACHE, HRAS, SOD1, ANKS1B, TLK2, CLN8, RNF135, KCTD13, IQGAP3, NRG1, CDH22, SLC39A11, CGNL1, MTX2, ATP6V0A2, CIMAP1D, FAM135B, UNC80, TOP1, FEZF2, NEO1, PCDHA5, ELAVL2, CDH9, CPT2, GALNT13, CNR1, LRP2, PCCA, IL17RA, ALDH1A3, ATP8A1, NINL, NACC1, ADNP, TRAPPC9, DHCR7, KCNQ2, OTX1, ACE, YEATS2, PLCD1, SLC7A3, TTI2, AUTS2, MC4R, GABRA4, VRK3, SCN7A, PLAUR, RLIM, GRIK4, FBXO33, PNPLA7, CAMK2A, ZNF18, BRCA2, PCDHAC2, AFF4, ALDH5A1, RPS6KA2, KCND3, NBEA, UBE3C, VIL1, ARX, GABRQ, PLXNA4, CACNA1G, ASH1L, SNTG2, RAB43, FLT1, JAKMIP1, MTOR, TSC1, HUWE1, BCAS1, ADK, KPTN, TSC2, RBMS3, RAD21L1, DGKZ, TERT, GRM1, GRM8, CEP41, HEPACAM, GLO1, IFNGR1, GPR37, NSD1, MBD1, SERPINE1, GSTM1, DAPP1, DVL1, CHRNB3, CLSTN2, ASTN2, MBD3, NUP133, MAPK8IP2, SYN3, CNTN4, SLC35A3, PCDHA11, TBC1D5, LZTR1, CACNA1C, CIC, NFIX, TAF1C, KDM5C, SLC9A9

Column: Table_9.XLSX-ASD-related_risk-Unnamed_5
Genes (424): SDC2, FABP5, EXT1, TRIO, SCN1A, ATP10A, DYRK1A, SCN2A, VPS13B, SETD5, CC2D1A, OTX1, JMJD1C, P4HA2, KMT5B, MNT, ASH1L, LZTR1, C4B, GIGYF2, TBC1D5, CNTNAP2, CNTN4, HCN1, POGZ, KIRREL3, STXBP1, SHANK2, DLX2, EHMT1, MYO16, MAGEL2, GUCY1A2, FBXO40, DMPK, BCL11A, GRIN2A, ATP1A3, GRIK2, RNF135, TAF1, GRIN2B, ARX, BRCA2, OCRL, PTPN11, AGMO, WAC, PLCB1, NAA15, SHANK3, FOXP1, CHD2, MTF1, AGBL4, TCF7L2, CEP41, ASXL3, FRK, NAALADL2, CNTNAP4, SPARCL1, CCDC88C, LAMB1, PTEN, MED13L, EFR3A, CHD7, PRKCB, TTN, RAB39B, ICA1, MAPK3, NIPBL, GPHN, GABRA4, CDC42BPB, PCDH10, DHCR7, DUSP15, SND1, KRR1, RPL10, RELN, AVPR1A, TNRC6B, GATM, KMT2E, MDGA2, CACNA1F, UBE2H, DMXL2, NUP133, GOLM2, PPP2R1B, RERE, ALG6, AGAP1, GALNT14, NTNG1, FMR1, MTHFR, GAS2, NTRK3, HSD11B1, AUTS2, USP45, DNMT3A, ERG, MTOR, ZMYND11, WDFY3, NSD1, YWHAE, EPC2, ITGB3, ANXA1, CDH8, CDH9, NRP2, GPR37, KAT6A, ADNP, CACNA1D, SCFD2, PRICKLE1, OPHN1, ROBO2, GPX1, MBD1, AHI1, SLC4A10, CCDC91, EN2, FOXP2, SYNGAP1, HLA-A, ACE, DIP2A, SBF1, CTCF, DPP6, INTS6, SNX14, PRKD1, SEZ6L2, FBN1, DAPP1, CACNA1H, VASH1, P2RX5, EP300, PARD3B, CIB2, CIMAP1D, SLC7A3, ARNT2, ADCY5, NR3C2, RGS7, RAPGEF4, SLC1A1, KAT2B, PRODH, NBEA, CACNA2D3, CADM1, RBFOX1, CACNA1I, CDKL5, CDH22, TSC1, PAX5, RAI1, MARK1, INPP1, NTRK1, ADSL, RPS6KA2, EIF3G, RIMS1, AHDC1, SETD2, ARID1B, SLC12A5, SEMA5A, TSC2, NRXN2, CAPRIN1, CTTNBP2, GLO1, SETDB2, RPS6KA3, MYT1L, HMGN1, SLC9A6, RAB2A, KCTD13, MCPH1, GIGYF1, CHRNA7, SPAST, BRAF, ATRX, UPF3B, DLGAP2, FHIT, ESRRB, KHDRBS2, IL1RAPL1, GPR85, LRP2, CTNND2, HTR1B, PTGS2, CADPS2, FBXO33, HDAC4, SYN1, CTNNA3, LRBA, CACNA1G, GRIK5, PSD3, CHKB, KMT2A, SLC38A10, ADORA2A, CNTN6, ACHE, EP400, ATP2B2, EMSY, MCM4, CACNA1E, KMT2C, MBD4, PRICKLE2, PREX1, KCNJ10, PHF2, NEO1, SHANK1, LRRC1, ANK2, NXPH1, DSCAM, CUL7, ABAT, MBD3, GTF2I, ASTN2, LRFN5, CHD8, DMD, CUL3, TRIP12, KCNQ3, ELP4, SYNE1, PRKDC, SMARCC2, GLIS1, CAPN12, NINL, TDO2, ELAVL3, PACS1, SGSM3, HEPACAM, ADK, TRPM1, NRXN3, GNB1L, MBD5, DLX6, DOCK1, AFF2, DPP4, MFRP, HOMER1, ST7, ALDH5A1, NFIX, STXBP5, SLC27A4, SOX5, ZBTB20, GRM7, VIL1, NAV2, USP7, MEF2C, ETFB, REEP3, PLXNA4, SIN3A, PCDH15, GSTM1, KCNMA1, SLC6A1, KDM5C, KDM4B, NLGN1, AR, EIF4E, DISC1, AMT, DVL3, CLN8, NLGN3, ERMN, ILF2, IL1RAPL2, CNTN5, WNK3, CACNB2, KCNQ2, SLC9A9, PLN, SETDB1, ADA, SETBP1, PAX6, MACROD2, SNTG2, HS3ST5, PPP2R5D, DDX3X, PTCHD1, UBE3A, NCKAP5, PIK3R2, TRPC6, MYH4, TERF2, SMARCA2, SYT17, MECP2, KDM5B, IRF2BPL, APH1A, KDM6B, TBX1, PHRF1, TBL1XR1, RANBP17, DPP10, MYO9B, UBE3C, ERBIN, CNTNAP5, CAMK4, TCF4, AGTR2, ELAVL2, NRXN1, RIT2, FEZF2, STK39, TBR1, BCKDK, TBL1X, NF1, NR2F1, PER1, LMX1B, ANKRD11, CDH10, PCDH19, LZTS2, GPC6, HRAS, NCKAP1, MSR1, GRID2, MET, CTNNB1, SLC25A12, DENR, NPAS2, SGSH, HECW2, LAMA1, CACNA1C, SATB2, ADRB2, PTK7, ZWILCH, TSPAN7, SLC1A2, SLC22A15, CIBAR2, CGNL1, GALNT13, NUAK1, NRCAM, NFIA, GRIN1, HTR3A, NDUFA5, CNR1, HERC2, DNER, MIB1, DST, PPP1R1B, PIK3CG, PCDH9, APBA2, TCF20, UBR5, DPYD, SLC6A8, DEAF1, RIMS3, CCT4, GRIP1, GABRB3, OXTR, KATNAL2, MAOA, HYDIN, AKAP9

Column: Table_9.XLSX-ASD-related_risk-Unnamed_6
Genes (711): SYN1, NBEA, FASN, GPRIN1, PPFIA3, KCND2, DLC1, ZFYVE1, TMEM151B, FAM120A, SPARCL1, PPARGC1A, TTYH1, ACO2, GRIN1, TRAPPC10, NLGN3, GRIK5, PINK1, PLXNA4, AGTPBP1, APBB1, SLC6A1, DOCK4, ADARB1, XPO7, THRA, LMTK3, MAPK8IP1, DIDO1, NACAD, CDKL5, PPM1E, SLC8A1, ZEB2, ANKRD17, SYT1, TBC1D9, CTNND2, CLASP2, EIF4G3, CRMP1, ZMIZ1, TNK2, KNDC1, ATF7IP, JPH3, ASPNAT, PRRC2C, NEDD4, ZC3H7B, ITPR1, NISCH, ARID1B, RC3H1, ZFHX2, HIVEP1, NAV1, ANKRD11, NPTXR, PPP6R1, RAPGEF2, ZCCHC14, R3HDM2, DLGAP2, DNM1, DAGLA, OXR1, CACNB1, AP2A2, TULP4, EPHA4, PPP3CA, EEF2, CUX2, CACNA1A, ASH1L, CAMTA2, SIPA1L3, ARHGAP33, NFIC, TLE3, CLTC, IRF2BPL, DIRAS2, EPN1, RYR2, SPHKAP, ARHGEF7, NGEF, NSF, STK25, PTPRF, FBXO41, TAOK2, NPAS2, RIMBP2, CPT1C, IQSEC2, PTPRT, ARHGAP44, SLC24A2, MED13L, SMARCC2, FAT2, FOXO3, DICER1, CACNA1I, SH3BP4, UBAP2L, KCNB1, SORT1, TTYH3, KDM5C, ADCY1, HMGXB3, MAP2, PSD, PPP2R5B, PLEC, PHF20, FBXL19, PTPN11, UBR5, HERC1, DGKZ, ATP1A2, ARHGEF11, GAS7, MED16, NRXN1, GIT1, DDX24, FYN, SPTAN1, NDRG4, GTF3C1, MAP4, PHLDB1, UNC5A, AKAP9, ADNP, TTBK1, PUM1, MED13, MFHAS1, WDR13, BLTP3B, KCNQ2, IRS2, MACF1, RELN, IGSF9B, APOE, EGR1, NCOA1, PLD3, IPO4, POLR2A, KIF21A, PCDH1, AMPH, ATN1, CHD4, FAT1, BSN, SV2A, PDZD2, DLGAP4, ARHGEF2, SLC12A5, KIF5C, TTC3, SORBS2, BIRC6, REV3L, TSC2, RHOBTB2, UBQLN1, PDE2A, FOXK2, SKI, GCN1, NRIP1, PKP4, CIC, ARID1A, CASKIN1, MEF2D, MAP7D1, TCF25, UBR3, DTNA, ARPP21, GRIN2B, EP400, PREX1, MAP4K4, RUSC1, IPO13, PIGQ, RAPGEF4, CHD5, KCNMA1, PPP6R2, MADD, SLC8A2, PPP2R1A, GNAS, AGAP2, XPO6, GNB1, RPH3A, PLCB1, EIF4G2, RASGRF1, EHMT2, GRAMD1B, USP5, ARHGAP20, ENC1, PRICKLE2, SLC12A6, TRPM3, KCNH3, FAM171B, CNP, GRIK3, PFKM, UBQLN2, SHANK1, ARHGAP39, GRM4, LHFPL4, ABCG1, INTS1, WNK2, PREX2, NDST1, PTCH1, USP9X, PHYHIP, PJA2, CLCN3, LRP8, HCFC1, LMTK2, PLXND1, PIP5K1C, ANKRD52, HUWE1, GNAO1, FAT4, PRRC2B, CHD6, PCNX1, PDE4B, DCTN1, HIPK1, DIP2C, PLXNB1, KLHL22, RAP1GAP, AGRN, CREBBP, MAP3K12, SNPH, SPTBN1, SYNE1, ATP9A, PCDH9, INPP4A, WWC1, HDAC5, SHANK2, NWD1, HK1, KIF3C, ABCA2, RTN4R, PTPN5, KCNQ3, SALL2, TMEM132A, TANC2, SMARCA4, MYH10, MGAT5B, RGS7BP, ATG2A, CDK5R2, NCOA6, NUP98, UNC13A, MED14, FRY, SIPA1L2, DMXL2, ULK2, SON, ATP1B1, OGDH, MICAL2, SLC4A3, CPE, MAP1A, SRGAP3, ATP6V0A1, MMP24, UBA1, DDN, DZANK1, HIPK2, AFF4, CDC42BPA, TCF4, PUM2, RHOB, MAST4, KIFC2, MAGED1, ARID2, GPR162, DLG4, MAST2, GBF1, CAND1, DHX30, GABBR1, DCAF6, ARNT2, SPEN, HTT, TRIM37, BRD4, LRP1, MAPK8IP3, MAPK4, NRXN2, TUBB4A, KLC1, SOBP, TNIK, ZER1, DTX1, CHN2, CKAP5, SECISBP2L, ATMIN, FBXL16, UBE3B, ATG9A, HDLBP, OLFM1, YWHAG, CKB, ADAP1, SPTB, SORL1, CHST2, AP3D1, GSK3B, TMEM63B, ELMO2, TRO, NRGN, NCOR1, COBL, C2CD2L, ARHGAP23, ATP6V1B2, GNAZ, SETX, PKD1, NTRK2, KCNH1, LRRN2, NF1, DNAJC6, RAPGEFL1, STOX2, GRM5, PDS5B, USP22, HCN2, ARHGAP21, MYO18A, PRKCE, ATXN1, ZNF106, MYO16, KCNA2, CLIP3, MYCBP2, PAK6, ATP13A2, RERE, DIP2A, PER1, BCR, ARHGAP35, PLP1, ATG2B, ADD1, TRRAP, MYO5A, ACLY, APC, TMEM8B, PTPRD, R3HDM1, SMARCA2, DPP8, CLASP1, TRIM2, SPRED1, PGM2L1, DLGAP3, DIP2B, KDM4B, VAMP2, RC3H2, CLEC16A, ALDOC, SLC22A17, EML2, DENND5A, SLITRK5, SEC14L1, NR2F1, PTPRN2, TTBK2, MINK1, STXBP1, CAMSAP1, ARRB1, ABCA3, CACNA1G, UQCRC1, SLC4A8, GLUL, TPPP, KIF21B, STRN4, ARHGEF12, SGIP1, CDC42BPB, MAST1, TRPC4AP, RALGAPB, TRIP12, SPRN, AAK1, VPS13D, KAT6A, GNAL, CHN1, SCAP, LLGL1, SIPA1L1, WDFY3, TRIM3, PACS2, CELSR2, KCNT1, PRRC2A, BRSK2, NTRK3, SNAP25, WDR6, DPYSL2, TEF, NAV3, ANK2, NCS1, NCDN, EP300, WNK1, NCOR2, SLC6A17, SYNGR1, LARGE1, ATP2B2, PPP2R2C, CAMK2N1, TNKS, AP1B1, MYT1L, CLSTN1, BPTF, BAP1, HEATR5B, APC2, RAP1GAP2, ARAP2, ARHGEF17, TIAM1, ATP6V0D1, TSHZ1, SRRM2, GRIN2A, CPLX1, ZHX3, ABR, MBP, UNC13C, ULK1, CAMKK2, MBD5, KALRN, CBX6, ARHGEF4, SEC23A, CHD3, SRCIN1, PRKCG, AKT3, RTN1, AFF3, ATP1A3, NCAM1, TNRC6B, STXBP5, BRSK1, CUL9, VPS41, SYNJ1, PTPRS, CDK17, ALS2, AHDC1, SLC4A4, PTK2B, ZMIZ2, CAMTA1, CELF5, MAGI2, AP2A1, CDK5R1, B3GAT1, FSCN1, PIKFYVE, NCKAP1, MAPKBP1, IDS, TRIO, GPM6A, FAT3, BAG6, ZC3H4, KIF1A, TNPO2, RALGAPA1, PRKACB, MYO10, UBE3C, SPTBN2, SGSM2, CACNB3, FCHO1, SBF1, PITPNM2, CELSR3, TRIM9, LRRC8B, HSP90AB1, MTMR4, PITPNM1, DAB2IP, ARFGEF1, CYFIP2, CUX1, TAOK1, EHMT1, PDZD8, SAP130, SYNPO, MAPK1, CTBP1, DISP2, HIVEP2, KIF1B, AUTS2, PTEN, CRTC1, PACS1, CADPS, BMPR2, LRRC7, ARVCF, GPR158, NLGN2, ACTB, ANK1, CAMSAP2, CACNA1B, KCNC3, PHF12, ADCY5, DAPK1, SCN8A, ATP2A2, SLC25A23, SPIRE1, MAP1B, RALGDS, PI4KA, TMOD2, PCDH10, SASH1, GABBR2, MTOR, DYNC1H1, LRRC41, PCNX2, NFIX, PTK2, GPAM, NHSL1, KDM6B, DLG5, CABIN1, JAK1, SEZ6L2, DLGAP1, APLP1, PCLO, TMEM151A, PLXNA1, SETD5, PCNX3, IPO5, SEC16A, DOT1L, FRMPD4, KCNH7, IQSEC3, LMTK1, CDK16, RPTOR, TBC1D9B, JPH4, TLN2, BAZ2A, PDE8B, SMPD3, FHIP1B, NCOA2, PTPRJ, BCL9L, HDAC4, GRK2, PCDH7, TRAK2, DUSP8, MAN2A2, MIB1, HNRNPUL1, PLCH2, ATP1A1, SYT7, NAV2, APP, AGAP3, DCLK1, SREBF2, CACNA1E, DLG2, PTPRG, RAPGEF1, DOCK9, ZFR, ANK3, NSD1, LPIN2, PRKCB, NRXN3, SLC1A2, BCAN, EEF1A2, LINGO1, TSPYL4, RASGRP1, DOCK3, DSCAM, CIT, SPEG, APBA1, MON2, EXTL3, TNS3, FKBP8, ITSN1, UBE2O, SPAG9, PRPF8, LARS2, AGPAT3, KIF5A, ARHGAP32, LRRC4B, CPLX2, PRR12, EIF4G1, HIPK3, LRP3, HIVEP3, AKAP6, PLXNA2, SLC17A7, CHD8
